Paper: PMC11021540
Gene lists read by software from the paper's tables and supplementary files (Rummagene). Names were converted to human gene symbols, whatever the organism studied; row order is not kept.

Column: 41598_2024_59101_MOESM2_ESM.xlsx-PrimaryColonCancer_NormalColon-Gene_Symbol
Genes (138): ANLN, ANP32E, ANXA3, ASCL2, ATAD2, AURKA, AZGP1, BARD1, BHLHE40, BMAL2, BUB1B, CBX3, CCL20, CCL23, CCNA2, CCNB1, CD44, CDC6, CDH3, CDK1, CDK4, CDKN3, CEBPB, CENPE, CENPF, CENPK, CEP55, CETN2, CFD, CFI, CKS1B, CKS2, CNTN3, COL9A3, CXCL1, CXCL11, CXCL3, DACH1, DBF4, DEPDC1B, DISP2, DLGAP5, E2F6, ECT2, ETV4, EZH2, FAM3B, FANCI, FARP1, FBXO5, FOXQ1, FXYD5, FZD3, FZD6, GHR, GTF2IRD1, GZMB, HMMR, HOMER1, IL33, JADE3, KIAA1549, KIF11, KIF14, KIF15, KIF18A, KIF20A, KIF4A, LIPG, LPL, LRP8, MAD2L1, MAP3K20, MASTL, MCM4, MELK, MMP12, MRGBP, MSH2, MYC, NAP1L1, NCAPG, NCAPG2, NDC80, NEDD4, NEK2, NFE2L3, NME1, NUF2, NUSAP1, OSBPL3, PBK, PIBF1, PLCB4, PLS3, PMAIP1, PMEPA1, POLA1, POLE2, PRC1, PRIM1, PROX1, PRSS23, RACGAP1, RAD51AP1, RAD54B, REG1A, REG1B, REG3A, RFC3, RFC4, RNF125, RRM2, RUBCNL, RUVBL1, S100P, SEMA6A, SGO2, SNX10, SOX9, SPC25, TAF1A, TCFL5, THRB, TIMP1, TIPIN, TMPRSS3, TOP2A, TPX2, TRIB3, TRIP13, TTK, UBE2C, UBE2S, UBE2T, UGT2B17, UHRF1, ZNF367

Column: 41598_2024_59101_MOESM2_ESM.xlsx-LiverMetastaticColonCancer_Nor-Gene_Symbol
Genes (117): ACTN4, ACVR1C, ACVRL1, ANXA11, ARHGAP44, ARHGEF18, ASAP2, BMP2, BNIP3, BSG, C19orf33, C2, C4BPA, CAMK2N1, CAPN5, CASP7, CDHR2, CDKN1A, CEACAM1, CFL1, CGN, CIB1, CLDN1, CLDN23, CLDN3, CLDN7, CLSTN1, CMTM4, CORO2A, COXFA4L3, CPM, CTSA, CTSS, DSC2, DSG2, DUSP10, DUSP14, DYRK2, EFNB2, ELF3, ELF4, EMP1, ENDOD1, ENPEP, EPB41L3, EZR, F2RL1, FABP5, FBLIM1, GIPC1, GLTP, GNA11, GRN, HSPB1, IL10RB, IL18, IL1R2, IL22RA1, IL6R, IP6K2, JUP, KRT19, KRT8, LIMA1, LIMK2, LRRC1, MAPK13, MAPK3, MARCKS, MUC1, MYH14, MYO1D, MYO5C, NDRG1, NHERF1, OSBPL1A, PFN1, PLCD1, PLEKHG6, PLLP, PLS1, PRKACB, PRKCD, PRKCZ, PRSS8, PTGER4, PTPRH, PYCARD, RAB25, RAPGEFL1, RIOK3, RIPK3, RNPEP, RPS6KA1, RUSC1, S100A10, SELENOW, SEMA6D, SERPINA1, SERPINA3, SH3KBP1, SH3RF1, SHROOM3, SIPA1L2, SLC25A23, SLPI, SNTB1, SPINT2, ST14, STAP2, TDP2, TJP3, TLN2, TMPRSS2, TNFRSF21, VASP, VIL1

Column: 41598_2024_59101_MOESM2_ESM.xlsx-LiverMetastasicColonCancer_Pri-Gene_Symbol
Genes (57): AADAC, AHSG, CD5L, CNDP1, CPB2, CPN1, CYP1A2, CYP26A1, CYP2A6, CYP2A7, CYP2C19, CYP2C8, CYP2E1, CYP3A4, CYP3A43, CYP4A11, CYP4F11, CYP7B1, CYP8B1, F2, F5, F9, FCN3, FGA, FGB, FGG, FGL1, FMO3, HABP2, HGFAC, HP, HPN, HPR, HRG, HSD11B1, KLKB1, KNG1, LPA, MARCO, MASP2, MBL2, PLG, PROC, RDH16, SERPINA10, SERPINA4, SERPINA5, SERPINA6, SERPINA7, SERPINC1, SERPIND1, SERPINF2, SPP2, SRD5A2, TFPI, UGT2B15, UGT2B4

Column: 41598_2024_59101_MOESM3_ESM.xlsx-Normal-Primary-Gene_symbol; 41598_2024_59101_MOESM4_ESM.xlsx-Genes-hgnc_symbol_x
Genes (61): ANLN, ANXA3, ASCL2, ATAD2, AURKA, CBX3, CCNA2, CCNB1, CDC6, CDK1, CDK4, CDKN3, CENPF, CEP55, CKS2, DBF4, DEPDC1B, DLGAP5, ECT2, EZH2, FANCI, GZMB, HMMR, KIF11, KIF14, KIF18A, KIF20A, KIF4A, LIPG, LPL, LRP8, MAD2L1, MCM4, MELK, NCAPG, NCAPG2, NEK2, NME1, NUF2, NUSAP1, PBK, POLE2, PRC1, RACGAP1, RAD51AP1, RAD54B, RFC3, RFC4, RRM2, RUVBL1, SNX10, SPC25, TAF1A, TOP2A, TPX2, TRIP13, TTK, UBE2C, UBE2T, UHRF1, ZNF367

Column: 41598_2024_59101_MOESM3_ESM.xlsx-Normal-Primary-Metastasis-Gene_symbol; 41598_2024_59101_MOESM5_ESM.xlsx-Genes-hgnc_symbol
Genes (42): ACVR1C, ARHGAP44, BCAR3, C4BPA, CAPN5, CDHR2, CEACAM1, CGN, CLDN1, CLDN23, COXFA4L3, CPM, DSC2, DUSP10, DUSP14, ENDOD1, EPB41L3, FABP1, GLTP, GNA11, IL10RB, IL1R2, NHERF1, OSBPL1A, PAG1, PLCD1, PLEKHG6, PLS1, PRKACB, PTPRH, RAPGEFL1, SEMA6D, SERPINA1, SERPINA3, SGK2, SLC25A23, SLPI, SNTB1, SPPL2A, STAP2, TDP2, TJP3

Column: 41598_2024_59101_MOESM5_ESM.xlsx-GO-BP-Down_regulated
Genes (21): ACVR1C, ARHGAP44, BCAR3, CDHR2, CEACAM1, CLDN23, DSC2, ENDOD1, EPB41L3, FABP1, GLTP, GNA11, IL10RB, NHERF1, PAG1, PLS1, PRKACB, PTPRH, SGK2, SLC25A23, TJP3
